Paper: PMC9504753
Gene lists read by software from the paper's tables and supplementary files (Rummagene). Names were converted to human gene symbols, whatever the organism studied; row order is not kept.

Column: pharmaceutics-14-01844.nxml--Gene
Caption: with those observed in the overall Caucasian population (>75% of the population were Caucasians, **Table 3**)  Distribution of the studied genotypes in the osimertinib cohortCYP3A5CYP3A4CYP1A2ABCB1ABCG2
Genes (5): ABCB1 ABCG2 CYP1A2 CYP3A4 CYP3A5
